Paper: PMC9270577 (part 1 of 2)
Gene lists read by software from the paper's tables and supplementary files (Rummagene). Names were converted to human gene symbols, whatever the organism studied; row order is not kept.

Column: CTM2-12-e932-s004.xlsx-mild_moderate-Unnamed_8
Caption: FileS4  Click here for additional data file
Genes (28): FAS, CD47, EIF4A2, EPHX2, HNRNPC, CD2AP, SOD2, EZH2, CDK6, MYC, WEE1, PDCD4, ETS1, LDLR, BTG2, VAV3, PKM, BCL2, SMAD3, VEGFA, RDH11, ETF1, CDKN1A, IGF1R, CD44, PTEN, CDK4, FKBP5

Column: CTM2-12-e932-s004.xlsx-mild_moderate-Unnamed_9
Caption: FileS4  Click here for additional data file
Genes (25): HSPA8, PDCD4, CASP8, ARID5B, VEGFA, IGF1R, SLC7A5, MAD2L1, SOD2, YWHAZ, CD44, HIF1A, FPR1, AKT2, BTG2, SMAD3, MYC, EPHX2, SMC1A, ACTB, PTEN, SMAD7, PTPRJ, RDH11, ETS1

Column: CTM2-12-e932-s004.xlsx-mild_moderate-Unnamed_10
Caption: FileS4  Click here for additional data file
Genes (16): ETF1, TRIM33, FAS, MAD2L1, SLC7A5, PTEN, PTPN14, HMGB2, HIF1A, PMAIP1, RDH11, BTG2, BCL2, CD44, VEGFA, KLK2

Column: CTM2-12-e932-s004.xlsx-mild_moderate-Unnamed_11
Caption: FileS4  Click here for additional data file
Genes (11): VEGFA, HIF1A, CDK6, LDLR, BCL2, NFAT5, ETF1, CD44, FAS, SLC7A5, SMC1A

Column: CTM2-12-e932-s004.xlsx-mild_moderate-Unnamed_12
Caption: FileS4  Click here for additional data file
Genes (10): SMC1A, EZH2, LDLR, XBP1, SOD2, BCL2, AKT1, SLC7A5, CCNG1, CD44

Column: CTM2-12-e932-s004.xlsx-mild_moderate-Unnamed_13
Caption: FileS4  Click here for additional data file
Genes (6): NCOA3, HMGB2, MYC, SLC7A5, EZH2, HSPA4L

Column: CTM2-12-e932-s004.xlsx-mild_severe-Unnamed_8
Caption: FileS4  Click here for additional data file
Genes (8): CDK6, APP, CD274, IGF1R, SLC7A5, HIF1A, AKT1, CCND1

Column: CTM2-12-e932-s004.xlsx-mild_mortality-Unnamed_8
Caption: FileS4  Click here for additional data file
Genes (13): EPHX2, BUB1, SOD2, ADAM17, NCOA3, CDK6, CDKN1A, CPOX, TGFBR3, BMPR2, VEGFA, GFPT1, DPYSL2

Column: CTM2-12-e932-s004.xlsx-mild_mortality-Unnamed_9
Caption: FileS4  Click here for additional data file
Genes (8): VEGFA, CDK6, ADCY9, NCOA3, GSK3B, TGFBR3, SOD2, BMPR2

Column: CTM2-12-e932-s004.xlsx-moderate_severe-Unnamed_8; CTM2-12-e932-s004.xlsx-recovered_mortality-Unnamed_8
Caption: FileS4  Click here for additional data file
Genes (5): CCND1, SKIL, HIF1A, ARPP19, CDKN1A

Column: CTM2-12-e932-s001.xlsx-LINC00504_9-Unnamed_1
Caption: genes and performed pathway enrichment analysis to understand the biological functions of the genes (**File S7**)  FileS7  Click here for additional data file
Genes (368): KLF4, GFI1, MYOD1, HNF4G, PBX1, SCRT2, FOXF2, FOXA3, CEBPE, GRHL2, VSX2, CEBPB, HOXB3, TFAP2C, MEOX1, ATF2, HOXD3, KLF11, FOXE1, POU2F3, ELK4, IRF1, KLF3, CUX1, POU3F4, GATA5, ZNF274, TBX18, RFX3, ZNF75D, HOXD12, RUNX1, FOXN3, HOXA10, EN1, HMBOX1, POU3F1, MEF2A, NR5A1, PRDM4, NFIC, ZNF263, FOXA1, SNAI1, POU4F1, KLF6, BARX2, ZBTB6, SOX18, POU6F2, ELF3, EGR1, FOXP3, FOXC1, KLF5, TCF7L2, PRRX1, HOXA6, ZKSCAN5, SOX15, MEF2C, SOX10, ZNF460, TBR1, LMX1B, RORA, GATA3, SPIB, TBX5, ZNF282, ISX, LMX1A, GMEB2, HOXC13, HOXB2, FOXH1, HOXB13, SCRT1, GATA2, HNF1A, NFATC3, FOXP2, GSC2, ZBTB32, FOXP1, MIXL1, NKX6-1, FOXO3, BARHL2, PHOX2A, NKX2-3, MSX2, FOXK1, ARGFX, MSANTD3, HOXD8, THAP1, TFE3, OSR1, HOXD11, VAX2, PRRX2, PITX2, POU4F3, NFATC2, HIF1A, VEZF1, NKX6-2, HOXC10, NFIA, ZNF740, RELB, NR2F1, ZNF384, GABPA, YY2, NR2F2, SOX13, BARHL1, ONECUT3, HOXD9, NFIX, BHLHE22, HOXA7, MEOX2, NEUROG1, TBX21, NR2C1, CEBPA, LBX2, ASCL1, FOXO6, RFX7, EVX1, SREBF2, CDX4, ZBTB26, SNAI3, STAT1, NKX2-8, NEUROG2, NOTO, DLX6, GBX2, OTX1, LHX2, MYF6, SOX12, FOXL1, PITX3, HNF4A, HOXA9, POU5F1B, ELF5, HOXC9, NFATC4, SP9, PBX2, BHLHE23, POU2F2, HES1, MSGN1, ESR2, ZEB1, ZBTB7C, HOXD10, DMRTA2, POU3F2, GCM2, SNAI2, OLIG2, CEBPD, PITX1, ZFP42, LHX6, ZNF382, NFYA, GSX2, MEIS3, VSX1, NFAT5, TBX4, KLF16, PAX7, RUNX3, FOS, TBX20, ESX1, ZKSCAN1, NR4A2, SPI1, ALX3, HOXB8, HOXB6, KLF2, TEAD2, FOXD2, OLIG1, FOXK2, ELF1, NKX6-3, MSC, TCF7L1, ZBTB7A, VDR, FOXC2, SHOX, FOXG1, ETV6, MGA, EMX1, TCF4, TBP, HOXB9, SOX8, HAND2, TFAP2E, DMRTC2, HOXA4, RUNX2, RORC, HIC2, LIN54, YY1, ESRRA, HESX1, BSX, LHX5, FIGLA, RORB, PAX3, E2F6, LHX1, HOXB7, USF2, STAT3, FOXI1, HOXD13, HOXC4, MSX1, HOXD4, GATA6, HOXA2, NKX2-5, KLF10, ETV5, JUN, TBX15, TLX2, UNCX, POU2F1, NFYB, IKZF1, HNF1B, HOXB5, EVX2, TBX2, BARX1, TFCP2, POU6F1, OVOL2, TBX3, TBX6, VAX1, NFATC1, PRDM1, HOXA13, TBXT, TCF3, NEUROD2, MZF1, NR1I3, DPRX, CUX2, ISL2, NR4A1, NHLH1, ZNF652, POU5F1, GSC, LEF1, SIX2, ATOH7, CDX2, FOXB1, REL, TFAP2A, POU1F1, VENTX, SRY, ESRRB, DUXA, PROP1, DRGX, LBX1, GBX1, ONECUT2, NFYC, HOXC12, ETS1, ETV1, TFAP2B, EMX2, TCF7, RBPJ, OTX2, NEUROD1, TBX1, HOXC8, TEAD4, GATA4, DMRT3, PDX1, NRL, SOX2, TWIST1, EOMES, FOXD1, ZNF341, DLX5, RHOXF1, MAZ, ATF4, SP8, SOX14, SOX4, PHOX2B, OSR2, FOXO4, ZFP57, ZNF354C, PAX4, MEIS1, LHX9, ONECUT1, GSX1, FOXA2, MAFG, EHF, MXI1, TFEB, OLIG3, HOXA5, MNX1, RAX, SPIC, ETV4, ZBTB12, CDX1, CREB1, HOXB4, SP3, NKX2-2, HOXC11, GATA1, RAX2, SREBF1, MEIS2, TEAD3, HLTF, POU3F3, KLF9, SOX9, HOXA1, TCFL5, IRF2, RFX1, EN2

Column: CTM2-12-e932-s001.xlsx-RNASEH1-AS1_23-Unnamed_1
Caption: genes and performed pathway enrichment analysis to understand the biological functions of the genes (**File S7**)  FileS7  Click here for additional data file
Genes (381): HOXA1, MYBL1, TBX3, POU2F1, HOXC11, FOXE1, SOX15, HOXC13, CDX1, NOTO, KLF14, OSR2, ZBTB32, TBX15, PITX1, ZFP42, ZBTB7B, TCF3, TBX1, GLI3, LMX1A, TBR1, FOXO6, LHX1, SOX18, SNAI1, RORB, SMAD3, MSANTD3, TCF4, HOXD13, HOXA2, KLF15, LBX1, SNAI2, ZNF263, HOXB4, ETV4, TFDP1, GATA2, NFATC1, SRY, NKX2-3, TEAD2, MITF, GCM1, HESX1, GCM2, ESRRB, TFE3, BSX, MEF2A, FOXD1, TFAP2B, IKZF1, KLF11, TEAD3, NHLH1, FOXC2, SOX8, OTX2, FOXH1, STAT3, POU3F1, ZEB1, NFKB1, SP1, VAX2, GSC, TCFL5, CUX1, ISX, POU5F1, NKX2-2, TFCP2, CTCFL, GLIS2, MGA, POU6F1, NFATC2, BATF3, FOXC1, HOXD10, POU2F2, MYOD1, SOX10, DPRX, ZNF354C, MEIS2, NR4A1, BARX1, NR2F1, DLX6, ZNF460, SREBF2, FOXK1, ETV6, VEZF1, E2F1, ZNF652, SP9, HOXA10, NFYA, FOXI1, DMRT3, PAX4, ZNF384, ATF4, NR5A1, PAX1, DLX5, IRF7, JUN, PLAGL2, MEIS3, GFI1, TFAP2C, HOXD8, TBX4, HMBOX1, TGIF1, ALX3, NFIC, PAX9, SP3, EHF, HOXB5, HOXD9, CEBPE, ERG, GBX2, FOXF2, HOXB2, FOXP3, HOXB13, MSX2, USF1, DUXA, LIN54, GATA6, RORC, TBX21, IRF6, ETV5, LBX2, MSX1, ERF, VENTX, GSX2, ESR2, GSX1, TCF7L2, ZKSCAN1, OTX1, LHX9, HEY1, PHOX2B, LMX1B, ZNF148, TGIF2, ZBTB18, ZNF135, TWIST1, FOS, SHOX, MXI1, CDX2, EMX2, NKX6-1, MSGN1, PBX2, KLF16, PRDM1, ZBTB7A, SOX13, E2F4, HNF4A, MEF2C, FOXK2, BATF, VSX1, GATA4, LHX2, HOXA6, IRF1, NR1I3, ELK4, EMX1, PITX3, MNX1, HOXD3, CDX4, CREB1, HOXA7, CEBPA, OLIG3, PRDM4, KLF10, SCRT1, RHOXF1, GBX1, SNAI3, MEIS1, NFKB2, KLF9, YY2, TGIF2LY, SREBF1, CUX2, ELF3, RELA, HOXA4, FOXA1, FOXO3, FOXA3, ATF2, GSC2, NKX2-8, KLF2, LHX6, HOXD12, POU3F3, SMAD5, SIX1, MEOX1, PKNOX1, NFYB, BARX2, ESX1, CEBPG, HOXC4, NFATC4, ETV2, RELB, ZBTB6, OSR1, NKX2-5, FOXB1, HOXB9, PDX1, E2F2, IRF2, MYF6, SOX2, CEBPD, HOXA9, KLF5, MAZ, TFAP2E, ZSCAN4, ETV1, HOXC10, TLX2, FOXA2, KLF4, ELF5, RAX, STAT1, SP8, RAX2, THAP1, VAX1, PRRX1, ETS1, TBX2, MZF1, EOMES, SOX14, SOX9, ZNF274, PITX2, ZBTB7C, HOXA13, FOSL2, RUNX3, RUNX1, ZKSCAN5, EN1, HNF4G, NR4A2, UNCX, FOXL1, HES2, NFYC, FOXO4, MEOX2, TBX20, ZNF341, ZBTB12, FOXP2, ATOH7, MIXL1, FOXP1, HOXB6, SCRT2, ZNF75D, POU4F1, POU4F3, HES1, NFIX, FOXG1, HAND2, MYB, DMRTC2, SOX4, PBX3, TBP, USF2, MAFG, TGIF2LX, SPI1, TBX6, NFAT5, ARGFX, ISL2, GATA3, PRRX2, LHX5, PHOX2A, FIGLA, NFATC3, GATA5, YY1, NKX6-3, HIC2, POU6F2, GABPA, KLF3, BARHL1, NR1H4, ASCL1, ESRRA, REL, TFAP2A, TFEB, DRGX, HOXD11, GRHL1, MAFF, GATA1, NKX6-2, E2F6, HOXB7, HOXB3, TCF7, HOXC8, SIX2, POU2F3, NEUROD1, PAX5, BARHL2, HOXD4, CEBPB, TBX18, HLTF, PKNOX2, EGR1, RFX7, DMRTA2, ELF1, SPIB, HOXC9, VDR, NRL, VSX2, NR2C1, ZBTB26, RORA, NR2F2, EN2, EVX2, KLF6, RUNX2, FOXD2, HOXA5, EVX1, TBX5, RBPJ, GRHL2, POU5F1B, HOXB8

Column: CTM2-12-e932-s001.xlsx-TRPM2-AS_7-Unnamed_1
Caption: genes and performed pathway enrichment analysis to understand the biological functions of the genes (**File S7**)  FileS7  Click here for additional data file
Genes (423): SOX9, HOXB3, ONECUT1, RORC, PKNOX2, HOXD3, NEUROD2, IRF1, GMEB2, ZNF135, CTCFL, ELK3, HOXD11, SOX15, ZNF274, ESRRA, HSF4, EMX2, GATA5, HOXD4, KLF2, ELF5, PITX2, HOXC9, ZNF354C, YY1, THAP1, CTCF, ELF1, ERG, HES1, MEOX1, HNF4A, FOXD2, NFATC4, TFE3, ETV3, KLF4, HOXD13, ZBTB18, ISX, HOXB4, GFI1, NKX2-3, HLTF, POU2F1, OLIG1, TGIF2LY, RFX7, SOX18, ATOH7, KLF6, HES2, ZEB1, NKX2-2, ZSCAN29, HOXC13, HSF1, POU5F1, PAX4, GBX2, TEAD2, SRY, STAT3, ASCL1, TBX5, MEF2D, SHOX, NKX6-3, ZIC1, SREBF2, FOXF2, SOX10, NKX6-1, KLF10, SP3, MZF1, POU3F2, HOXA1, FOXA2, POU4F1, TBX21, HOXA9, E2F2, SP9, MSX2, FOXK2, HOXB2, TGIF1, NR4A1, HOXD10, ETV5, OLIG3, PAX7, BARHL1, TBX4, NR5A1, EVX2, TBX15, DLX5, KLF9, POU6F1, HOXA6, TBX18, FOXK1, GSX2, BCL6, TFAP4, ZBTB12, NEUROD1, TWIST1, LHX1, HOXA10, TBX1, KLF11, KLF5, ZNF263, MYOG, NKX2-8, VEZF1, PITX3, MYF5, FOXP3, MEIS2, NFATC1, POU2F3, LBX1, HOXB8, NEUROG1, ELK4, ZNF652, FOXL1, DMRTA2, TCF7L2, RAX, LMX1B, ERF, SOX8, LHX6, SREBF1, PRDM1, HOXD12, KLF16, VDR, SOX14, POU5F1B, MYBL1, RELB, OSR2, TFAP2E, HNF4G, MYF6, RELA, PAX3, HMBOX1, HESX1, ZBTB32, SIX1, ETV1, MITF, CEBPE, HOXA2, FOXG1, YY2, GATA3, PHOX2A, SP8, CEBPB, POU3F4, ELF4, HES5, CEBPA, ISL2, STAT1, HSF2, ONECUT3, VSX1, TGIF2LX, NOTO, HIC2, GRHL1, TFEB, FOXO4, ZNF148, NR4A2, ZBTB7A, NEUROG2, HES6, BHLHE22, SOX4, RORA, GATA2, TFAP2C, TEF, PRRX2, TEAD4, CDX2, TFAP2A, ESX1, VENTX, BHLHE23, DUXA, GATA6, MYOD1, SNAI3, FEV, HOXB6, DMRTC2, HOXA13, POU6F2, FOXC1, TEAD1, HOXA5, SCRT2, OTX1, HOXC11, DMRT3, OLIG2, EMX1, MSGN1, ZNF384, TBX20, CUX1, RUNX2, SNAI1, ARGFX, GLI2, NHLH1, MAFG, POU4F3, NFYA, TCFL5, PAX5, NKX2-5, LHX2, GRHL2, JUN, REL, DLX6, TCF3, CREB3L4, SPIB, TEAD3, NFIA, MEF2A, RUNX3, RFX1, ZIC3, FOXE1, NFAT5, ELF3, SPI1, ETV4, GCM1, HOXA7, TBX6, ZKSCAN1, HOXD9, HOXC8, DPRX, SPIC, PROP1, BARX1, NR1I3, HEY2, VAX2, POU3F3, PKNOX1, NR3C2, NR2F1, TBX3, RFX3, MYB, CREB1, TLX2, RAX2, TCF7L1, PBX1, BARX2, CDX1, RARA, HOXC4, PLAGL2, ZBTB7B, FOXP1, EHF, USF2, KLF3, UNCX, PBX3, POU3F1, EGR1, NR1H4, NR2F2, NRL, IRF2, ZBTB26, RUNX1, ALX3, MIXL1, VAX1, BSX, GSC2, MAZ, GSC, HIF1A, MSANTD3, ZNF317, NKX6-2, CEBPD, VSX2, DUX4, ZNF449, INSM1, OTX2, ATF4, PDX1, HOXC12, TFAP2B, NFIX, FOXA3, FOS, FOXD1, ONECUT2, MAFF, HOXB13, HOXD8, HOXC10, RHOXF1, ZBTB14, PBX2, FOXI1, BARHL2, ZNF75D, ZBTB7C, TGIF2, NR2C1, EN2, GCM2, FOXH1, MSX1, FOXN3, PRDM4, RBPJ, LBX2, ZBTB6, E2F1, ZNF341, PRRX1, ELF2, MEF2C, MEIS3, DRGX, EVX1, GATA1, EN1, HOXB5, MEOX2, USF1, FOXO6, SPDEF, MEF2B, LIN54, LEF1, MXI1, HOXA4, SOHLH2, ETV6, MEIS1, LHX5, NFYC, NFIC, TBR1, DBP, KLF15, IRF7, FIGLA, ZNF460, CDX4, LMX1A, HOXB9, GBX1, TBX2, GATA4, FOXO3, GSX1, GLI3, ZFP42, MGA, PITX1, MNX1, CUX2, SNAI2, NFATC3, TCF7, E2F6, FOXC2, ZIC4, SOX13, TFCP2, ESRRB, SOX2, LHX9, ELK1, FOXP2, OSR1, FOXA1, IKZF1, POU2F2, GABPA, HAND2, NFATC2, ATF2, SIX2, EOMES, POU1F1, RORB, ZKSCAN5, TBP, HOXB7, ETS1, TCF4, FOXB1

Column: CTM2-12-e932-s001.xlsx-UGDH-AS1_11-Unnamed_1
Caption: genes and performed pathway enrichment analysis to understand the biological functions of the genes (**File S7**)  FileS7  Click here for additional data file
Genes (328): PRDM4, SHOX, TLX2, FOXP3, LHX9, ETS1, TFE3, FOXL1, FOXO4, PAX4, HOXD4, HOXB5, TBX5, HOXB2, HOXA7, PITX2, NR4A2, TCF7L1, ZNF384, TBX20, HOXC8, NFAT5, MNX1, USF2, HEY2, MEF2A, GMEB2, NFYA, MSX2, OSR1, NEUROG2, FOXC2, FOXG1, SOX4, RFX3, SREBF1, ZNF460, ASCL1, DMRTA2, EHF, GCM2, PAX3, LHX5, RUNX1, EOMES, EMX1, PBX2, TFAP2E, ISL2, DLX5, PROP1, VSX1, ZBTB12, SOX15, LIN54, NEUROD2, NKX2-2, ZNF263, SIX1, MEIS1, TCF7L2, OLIG1, OLIG3, SRY, USF1, ZKSCAN1, VDR, ERG, NR1H4, HESX1, NKX6-3, NKX2-8, BARX1, NRL, HOXB4, FOXC1, REL, DUXA, TBX6, ONECUT3, FOXD2, RORB, GATA2, ESR2, HOXA6, POU2F3, POU6F1, ZNF317, THAP1, PRRX2, HOXA9, GBX2, ATF4, RORA, TBX1, FOXI1, EN2, HOXB3, MEF2C, TFCP2, POU6F2, TBR1, ESX1, ATF2, BARHL1, JUN, RFX7, GSC2, FOXH1, HOXC10, MSX1, NFYB, FOXA1, BARHL2, PRDM1, POU1F1, LHX2, SPIB, OTX2, MITF, MEIS3, ELK4, HLTF, GCM1, TEAD2, CDX4, ISX, MYF6, HMBOX1, POU3F1, HIF1A, TBX4, CEBPB, GABPA, ONECUT1, ZNF75D, ETV1, HOXC13, NFATC4, FOXF2, ZBTB32, SOX18, NKX2-5, ZNF382, CDX1, SREBF2, UNCX, TEAD1, MSANTD3, ESRRA, HOXD3, LHX6, HOXD10, SIX2, VAX2, TBX21, HOXD9, FOXO6, TBX2, POU5F1, RHOXF1, SOX13, HOXA2, FOXP1, DLX6, MYB, NKX2-3, FEV, NR2F1, ATOH7, ARGFX, DPRX, RAX2, GSX2, DRGX, OTX1, HOXB6, ONECUT2, MAZ, POU4F1, LBX2, YY1, BARX2, RAX, ELF1, POU3F3, NR1I3, MEOX1, RUNX3, CUX2, NFATC2, LMX1B, NEUROG1, NOTO, PDX1, NR2C1, HOXA10, HOXA1, NKX6-2, OSR2, MZF1, FOXK1, EMX2, ELK3, SOX2, ETV4, POU3F2, IKZF1, NFYC, OLIG2, DMRTC2, RORC, SOX9, HOXD8, GRHL2, ZBTB7A, HOXC11, NFATC3, LMX1A, NEUROD1, ETV5, MYOD1, KLF2, ZKSCAN5, GBX1, TFEB, TEAD3, NFIA, PITX1, NFIX, POU4F3, POU2F1, EN1, TBX3, PHOX2A, TWIST1, POU5F1B, VENTX, MEIS2, SNAI1, STAT3, CEBPA, HIC2, GSX1, CEBPE, NFIC, HOXB13, POU2F2, TBX18, MSGN1, ETV6, FOS, NR5A1, MIXL1, NKX6-1, CEBPD, HOXD11, GATA3, POU3F4, MEOX2, RBPJ, ELF3, VSX2, ELF5, HAND2, VAX1, KLF5, HOXD12, LHX1, TEAD4, ZBTB7C, BHLHE22, FOXA3, ZBTB26, ZNF135, ZSCAN29, BSX, GATA1, GATA5, CREB3L4, HOXB8, GATA6, TBP, ZNF354C, CUX1, GSC, KLF6, ZNF652, SOX8, SPI1, LBX1, HOXB9, SPIC, TBX15, PAX7, NFATC1, FIGLA, CREB1, MAFG, HOXC9, HOXC4, HOXA4, HOXD13, FOXE1, FOXD1, PRRX1, RFX1, MGA, HOXA13, STAT1, HOXA5, CDX2, BHLHE23, MXI1, EVX2, TCF7, HOXB7, RELB, SOX10, FOXK2, GATA4, FOXP2, ALX3, ZBTB7B, RUNX2, EVX1, PITX3, DMRT3

Column: CTM2-12-e932-s001.xlsx-ROR1-AS1_6-Unnamed_1
Caption: genes and performed pathway enrichment analysis to understand the biological functions of the genes (**File S7**)  FileS7  Click here for additional data file
Genes (312): SOX18, VAX1, ZBTB7A, HOXD13, POU3F4, MLXIPL, NEUROG1, NKX2-8, CREB3L4, OSR1, HOXC10, GSX1, HOXA13, TEAD4, MNT, ZKSCAN5, HOXD12, HEY1, BHLHE23, MEF2C, BHLHE40, GCM2, TBX18, POU2F3, SOX2, HOXA7, DPRX, NR4A1, ONECUT2, CLOCK, OLIG2, LIN54, MAX, FOXD1, HOXA9, OSR2, HOXD4, HESX1, FOXP2, NFATC3, IKZF1, PDX1, ONECUT1, RAX2, NRL, RORB, KLF5, HOXA6, PAX4, CDX4, POU6F1, HOXD8, KLF6, OTX1, RUNX3, NFATC1, TLX2, PITX2, GATA3, VSX2, NFATC4, DLX5, MSX2, FOXO6, TCF7L2, HOXB9, BARX1, TCFL5, POU1F1, SOX10, CDX2, SMAD3, MAFF, KLF4, LMX1B, HOXB6, SHOX, VSX1, FOXA3, HOXD11, NEUROD1, ARNT2, IRF8, PBX2, FIGLA, HOXC9, TFE3, MEOX1, UNCX, CDX1, MAFA, DMRT3, LHX1, TFEB, ASCL1, BSX, SOX14, TBX5, MEIS3, NOTO, ELF3, POU2F2, ZNF274, TEAD1, HOXB3, SOX15, LMX1A, POU2F1, LHX6, ZBTB32, RAX, CREB1, FOXK1, NKX6-2, STAT3, VAX2, MEIS1, GATA5, HOXB4, TBP, OLIG1, POU5F1, YY1, FOXO4, MEIS2, PITX1, FOXP1, GSC, ONECUT3, MYCN, SOHLH2, DMRTA2, CUX2, NFATC2, ELF5, PRDM1, SRY, TWIST1, DRGX, EMX2, CUX1, SOX4, RHOXF1, POU3F2, HLTF, TCF7L1, TEAD3, PROP1, LHX2, TBX20, ISL2, NFIX, SREBF2, TCF7, HOXB5, OTX2, NEUROG2, JUN, HOXC8, VENTX, NKX2-2, POU3F1, GSC2, ATF2, NEUROD2, BARX2, NR1I3, ZNF682, CEBPE, TBX3, RELB, MZF1, MAF, BARHL1, NR1D1, FOXE1, MSGN1, HOXA10, EN1, ZBTB6, GSX2, MSC, PHOX2A, POU3F3, MIXL1, FOXA1, RBPJ, ZNF384, BHLHE22, THAP1, RUNX1, ETV5, NKX2-5, EVX2, HEY2, FOXC1, SOX9, MLX, TFCP2, MXI1, ARGFX, POU6F2, NR2C1, HOXA1, IRF2, GBX2, CEBPD, HIF1A, LBX1, HMBOX1, HOXB7, SREBF1, MEOX2, LBX2, FOXL1, GATA2, FOXF2, NKX6-1, SIX2, FOXC2, SPIC, EVX1, POU5F1B, MSANTD3, HES2, FOXG1, SNAI1, HOXB8, DLX6, VDR, PRRX1, DUXA, BHLHE41, ESX1, CEBPA, NFAT5, TBX2, STAT1, PRRX2, SIX1, ATF4, EHF, HAND2, LHX9, TBX4, SPI1, MSX1, OLIG3, TBX6, HOXD3, NKX6-3, MEF2D, EMX1, IRF1, TEAD2, MNX1, ALX3, HES1, TFEC, HOXA5, GATA1, ISX, PRDM4, HOXB13, ELK4, FOXO3, HOXD9, GATA6, CEBPB, RFX7, HOXD10, HOXA4, GMEB2, HOXC11, MGA, KLF2, BARHL2, RORC, GABPA, MAFG, RUNX2, SOX8, ETV1, FOXK2, GBX1, NR4A2, HOXC4, ETV4, FOXD2, PITX3, GATA4, FOXP3, ESRRA, FOXI1, SOX13, IRF5, NR5A1, ZNF354C, MYC, FOS, IRF6, MEF2A, EN2, DMRTC2, LHX5, HIC2, HOXA2, ZNF341, NFYB, SMAD5, HOXB2, ATOH7

Column: CTM2-12-e932-s001.xlsx-LINC00174_11-Unnamed_1
Caption: genes and performed pathway enrichment analysis to understand the biological functions of the genes (**File S7**)  FileS7  Click here for additional data file
Genes (414): NKX2-8, TBX19, FOXO6, PKNOX1, FOS, HEY2, MIXL1, LHX9, CDX4, NFATC4, FOXO3, FOXL1, HES5, FOXB1, MLX, NFIA, RAX, ZNF135, ALX3, OSR1, NFATC3, DRGX, ZNF449, JUN, SP9, LHX1, NR6A1, ZBTB7B, ZBTB26, MNT, PAX7, GATA5, TBX3, BARX2, TCF7L2, ISL2, ZIC5, HEY1, ELF1, GCM1, TCF4, RHOXF1, SNAI2, HNF4A, YY2, SOX14, NFYB, FERD3L, NEUROD1, HIC2, GRHL2, GLI3, FOSL2, KLF16, VDR, MEF2A, PITX3, NKX6-3, EVX2, TBX21, SOX4, PRRX2, DMRTA2, NR2C1, VENTX, FOXA2, MAFF, GCM2, NR1H4, E2F4, TBX15, GSX1, BACH2, ZBTB33, NFAT5, MYCN, INSM1, FOXN3, GATA2, HNF4G, EHF, POU6F1, SOX10, RFX1, KLF5, PITX1, HOXD11, PDX1, EVX1, TFAP2A, NR1I3, BATF3, THAP1, CEBPD, ZBTB7A, FOSL1, GMEB2, CDX2, ELK4, FOXD1, ATF2, GATA6, PITX2, KLF2, TBX4, LMX1B, MSX2, ESRRB, LMX1A, TEAD1, HOXD8, MEOX2, TFAP4, HOXA5, POU2F2, THRB, TCF7, JUND, NKX6-2, FOXH1, REL, FOXD2, RUNX2, NKX2-3, SOHLH2, YY1, ZBTB12, HOXB3, NR1D1, RORB, MITF, NKX2-2, HOXD9, ISX, SP8, TGIF2LY, OSR2, PBX2, PAX3, BARHL2, SOX13, TWIST1, USF2, LHX2, EMX2, PBX3, ZBTB7C, SNAI3, LHX6, HIF1A, MYC, FOXA3, SP1, CREB3L1, MSGN1, VAX2, ETV2, ATOH7, FOXC2, SOX18, NFIC, LBX2, HOXA1, TFE3, ZKSCAN5, NR2F1, ARGFX, ZNF148, TFEC, MSANTD3, CREB1, POU5F1B, KLF14, TFEB, DLX5, TBXT, NR4A2, CEBPE, HOXD10, MYB, LIN54, OTX2, CTCFL, HOXC8, VSX2, GATA1, LHX5, HOXA9, HOXB6, PROX1, POU5F1, SOX2, HOXA4, RUNX1, NR4A1, FOXP3, HOXC9, PROP1, FOXE1, TEAD3, TBX6, BARHL1, NKX2-5, HOXB8, HOXA10, VAX1, FOXP1, NFIX, PHOX2B, SP2, RELA, SOX15, TCF7L1, PLAGL2, GFI1, TFAP2E, OTX1, RBPJ, ZNF460, MNX1, ESRRA, VSX1, EN1, ZNF317, ZNF75D, SP4, HOXB5, SOX8, PRRX1, ZNF263, POU6F2, USF1, KLF15, ZBTB32, NR1D2, CREB3L4, NKX6-1, IKZF1, HSF4, EMX1, TFAP2B, RUNX3, CREB3, MEIS2, NR5A1, MGA, CEBPA, JUNB, FOXP2, ZNF384, NR2F2, JDP2, NOTO, IRF6, MAFK, TEAD4, HOXC11, BACH1, KLF6, DMRT3, TLX2, PAX5, SMAD5, UNCX, KLF11, HOXB7, PRDM1, NFATC2, KLF3, HES2, CEBPB, GSX2, TCFL5, CTCF, MEF2C, ELF3, HAND2, SRY, ZIC4, ESR2, TGIF2LX, BSX, SCRT2, ZBTB18, MSX1, HOXC13, TBX2, MZF1, FOXK1, MEOX1, HMBOX1, MYF5, HOXA7, TBX1, HOXB4, GABPA, FOXF2, ELF5, NRL, TCF3, SNAI1, MAZ, BARX1, HES7, GLI2, FOXA1, ZNF354C, HOXD4, GSC2, POU2F1, MXI1, RORA, MEIS3, FOXI1, TFAP2C, EGR4, SREBF2, GATA3, EGR1, SPIC, HES6, EOMES, ETV1, BHLHE40, HOXC10, KLF17, FOXK2, FOXO4, E2F6, HLTF, RARA, GATA4, RAX2, TFDP1, GBX1, MAX, ARNT2, ZIC1, TEAD2, BATF, NFATC1, ZBTB6, ETV5, GBX2, MLXIPL, HOXB2, HOXC4, ASCL1, ZEB1, HES1, LBX1, MYOG, TBX20, BHLHE41, MYOD1, ZIC3, NR2C2, KLF10, PHOX2A, SOX9, VEZF1, PRDM4, DLX6, NHLH1, SREBF1, GSC, ZNF341, PAX4, ZKSCAN1, TBX5, TBX18, HOXD12, RFX7, DUX4, MAFG, SCRT1, KLF4, POU3F2, FOXC1, ESX1, HOXB9, FIGLA, DUXA, ETV6, HESX1, RELB, ZFP42, STAT3, DPRX, ERF, SHOX, HOXB13, MYF6, TBP, HOXD3, ERG, TBR1, CDX1, SPIB, IRF1, HOXA2, ETV4, HOXA6, REST, KLF13, POU2F3, SP3, RORC, E2F2, POU3F1, ETS1, CLOCK, MEIS1, EN2
